Paper: PMC4090141
Source: Rummagene, which extracts columns of genes from supplementary tables. Genes are given as human symbols even where the study used another organism, and not in the table's order.

Column: nihms587116.nxml--Target_name
Caption: we designed gRNA pairs for 12 different target sites in nine different human genes (**Table 1**)  Mutation frequencies induced by RFNs at 12 endogenous human gene sites in human U2OS and HEK293 cellsAPCBRCA1EMX1FANCF - site 1FANCF - site 2GLI1MLH1RARASS18VEGFA - site 1VEGFA - site 2VEGFA - site 3
Genes (7): APC, SS18, GLI1, RARA, MLH1, BRCA1, EMX1
